Source: Rummagene, which extracts columns of genes from supplementary tables. Genes are given as human symbols even where the study used another organism, and not in the table's order.

Genes (6): POU5F1 NANOG DLL4 DNMT3B FOXN1 RPS29
Column: 13036_2025_499_MOESM3_ESM.docx-2-Gene

Paper: PMC11983960
